Paper: PMC5970458
Gene lists read by software from the paper's tables and supplementary files (Rummagene). Names were converted to human gene symbols, whatever the organism studied; row order is not kept.

Column: 12920_2018_362_MOESM2_ESM.xls-SFARI_ASD_7_9_medProb-Gene_Symbol
Caption: or the Coronary Artery Disease (CAD) comparision genes which had a VQSLOD greater than **2**  Moderate- Probability Risk ASD Gene Set. Table of 292 genes from AutDB categorized as possibly damaging and included as moderate-risk ASD gene set. (XLS 151 kb)
Genes (292): HOXB1, TBL1XR1, CADM1, AR, GPHN, MTHFR, SYNE1, MSR1, DLX1, MAP2, NRXN3, ATP2B2, HTR3C, NTNG1, CDH9, IL1RAPL1, UBE3B, EXT1, CNTNAP4, CDH8, PTGS2, PHF2, ATP10A, PITX1, RB1CC1, FBXO33, SLC9A9, ELP4, MAOA, OR1C1, ASS1, ZMYND11, CYP11B1, CREBBP, ERBB4, MBD1, DPYD, FBXO40, AUTS2, PLCD1, SHANK1, ITGB3, CEP41, MBD3, MAPK3, MYO16, DIP2A, EN2, DLX2, ABAT, GSTM1, CD44, DPP10, HRAS, FOXG1, MBD4, WAC, KMT2E, NRCAM, KCNMA1, NSMCE3, SDC2, SOX5, ITGB7, HLA-A, GABRA4, ESRRB, TRIP12, MYO9B, DPP6, MEF2C, RPS6KA2, ETFB, TSN, PRKN, MDGA2, SND1, HTR2A, GRIK2, EML1, VASH1, CLTCL1, FHIT, PON1, DDX53, NFIA, MCPH1, TNIP2, HMGN1, IL1RAPL2, EIF4E, DLX6, PPP1R1B, CACNA1G, TSPOAP1, AVPR1A, SYT17, SLC4A10, NOS1AP, PECR, AGBL4, KIAA1586, CNTNAP5, NCKAP5L, GPR139, KDM6B, STK39, DDX11, FGD1, ADA, MYO1A, TBL1X, GPX1, ESR2, SLC6A3, SETBP1, GRID2, SLC38A10, REEP3, DIPK2A, HS3ST5, CACNA1F, LMX1B, SEZ6L2, ALOX5AP, ROBO1, ZBTB20, SATB2, MRTFB, PDZD4, CACNA1D, NRP2, RIMS1, CC2D1A, CXCR3, CIMAP1D, CADPS2, NAA15, BCKDK, FGFBP3, HTR3A, APC, HSD11B1, DRD3, OPHN1, F13A1, NDUFA5, ASTN2, APBA2, JMJD1C, SLC30A5, ASMT, MACROD2, EPHA6, PTPN11, CTTNBP2, NOS2, SEMA5A, CDC42BPB, AGAP1, TRPC6, OXTR, KCTD13, RBFOX1, FOXP2, GRPR, EHMT1, RPL10, NLGN4Y, PIK3CG, PSD3, TRIO, CHRNA7, HNRNPH2, GALNT13, SLC25A12, GNB1L, ADRB2, AGMO, TBX1, CTNNA3, BICDL1, RGS7, OPRM1, CDH22, COP1, RAB39B, NBEA, DIAPH3, GLO1, SLC6A4, PSMD10, DLGAP2, PER1, SNTG2, ICA1, UBE2H, NTRK1, IMMP2L, FABP5, KHDRBS2, CA6, LAMC3, ST7, PPP1R3F, TCF7L2, HTR1B, FEZF2, LAMB1, EFR3A, TLK2, FLT1, SETD2, FRK, SLC1A1, C4B, EGR2, CAMTA1, PAX5, CTCF, TERB2, RORA, RBMS3, IL1R2, ESR1, MBD5, GRIN2A, PCDH9, ANXA1, AFF2, GLRA2, ADK, PCDH10, NLGN4X, DCUN1D1, WNK3, MTF1, SYN1, SH3KBP1, TSPAN7, APH1A, AGTR2, ADORA2A, NLGN3, GTF2I, TDO2, ITGA4, DAPK1, PLN, DISC1, WNT2, RHOXF1, FRMPD4, MIB1, RAPGEF4, INPP1, GOLM2, NRXN2, TBC1D5, CTNNB1, NLGN1, WDFY3, TMLHE, SLC6A8, GPC6, NPAS2, NCKAP1, UBR7, NXPH1, GABRB1, EPHB6, DCTN5, TNRC6B, RIMS3, LRRC1, NTRK3, SPAST, LZTS2, EPC2, GIGYF1, PINX1, CDH10, VIL1, ARNT2, DAB1, NR3C2, LRFN5, MARK1, BAIAP2, LRP2, PRKCB, CACNB2

Column: 12920_2018_362_MOESM1_ESM.xls-SFARI_ASD_7_9_highProb-Gene_Symbol
Caption: have a VQSLOD score greater than 0, and be below a population frequency of **1**  High- Probability Risk ASD Gene Set. Table of seventy-six genes from AutDB determined to be “probably damaging” and included in the high-risk ASD gene set. (XLS 80 kb)
Genes (75): EHMT1, HEPACAM, SHANK2, ADSL, BCL11A, CUL3, DSCAM, KMT5B, DMPK, ZBTB20, HDAC4, CHD7, DYRK1A, ASXL3, DEAF1, HOXA1, ANKRD11, MAGEL2, CDKL5, VPS13B, CNTN4, DMD, SYNGAP1, KMT2A, CACNA1C, SLC9A6, PTCHD1, GRIP1, ASH1L, NF1, SYNE1, DHCR7, CHD8, UPF3B, MYT1L, PCDH19, GRIN2B, TBR1, TSC2, CACNA1H, CTNND2, MBD5, CACNA2D3, SCN2A, TSC1, NRXN1, CHD2, KATNAL2, FMR1, ANK2, NIPBL, MET, KCNJ10, FOXP1, ALDH5A1, SETD5, POGZ, GABRB3, ADNP, RAI1, NTNG1, MECP2, AHI1, UBE3A, MED13L, CNTNAP2, RELN, KMT2C, KDM5B, NSD1, SCN1A, ARX, ARID1B, SHANK3, PTEN

Column: 12920_2018_Article_362.nxml--Unnamed_0
Caption: analysis by focusing on de novo loss of function and missense mutations. We identified 1**2**  De novo variance in children with SPDMBD5FMN2DNAH9KLHL33PFDN6SLCO2B1MCM2TULP4SPTYD1
Genes (8): MBD5, KLHL33, DNAH9, SLCO2B1, TULP4, MCM2, FMN2, PFDN6
